Source: Rummagene, which extracts columns of genes from supplementary tables. Genes are given as human symbols even where the study used another organism, and not in the table's order.

Genes (250): COL22A1 MITF PTBP2 ST8SIA1 SYNE2 MIB2 KCNC1 RTN2 SOX10 EIF4G1 CNTN6 IL16 SMPD3 DDX19B SDHA DCTN1 DERA URM1 ESR1 LTN1 FGF23 HLA-DRB1 TRPV1 CFTR AP1G1 VIPR2 VPS54 DNAH8 MTCL1 SUGP1 ATP12A PARL WFS1 ISL1 RAD23A TOR1AIP2 CACNB4 MYCBP2 WDR12 COL6A3 CYP2C9 CIITA MCM3 UFSP1 CDC5L COL9A3 ETV4 PROZ KMT2A NTN3 SETX OTUD7B NEK1 BIRC6 ERBB3 EPHA4 CERS2 BSN MFN2 ZNF106 AARS1 PFN1 GRN MYH10 SNAI1 RIOK2 RIMS1 MYH13 SHPK SEC31B SQSTM1 LRP4 SORL1 ENDOG CDKN1A SNX1 SCNN1G APOL2 CUX2 SCN10A RAB36 BMP4 SLC34A1 DYNC1H1 USP14 SEMA3E OGA ABCA7 C22orf15 VPS51 PHLPP2 MTMR7 TAX1BP1 ADIPOQ SPG7 NPAS4 SCARB1 TRPC1 TRAK2 PABPC1L LRP6 MYT1 PLPP2 A2M ADA2 GIGYF2 LAMC1 SLC40A1 IGDCC3 ZNF274 EPHA8 WWC1 HOXA5 KSR1 UBAP1 PIKFYVE NTN1 SYT1 GZMH SIRPB1 IFI30 GDPD5 RYR3 LRRK2 ITGA5 COL5A1 EFNB3 CCNF XPO4 PFKL GLI2 POLG SHC1 GNAS RB1CC1 SREBF2 TBP SHMT2 AP2A2 BABAM1 KIF21A NOTCH1 CACNA1A VPS52 SCN9A CEL KLC1 MACROH2A1 CHD2 FYN APH1B ST8SIA3 ETS1 MYO1C SLC32A1 FGFR3 ATP1A2 SCN1A YIF1A ATM FBXO25 UCP2 TCF20 SH3TC1 HSPA4L ERBB4 MAST2 PKD2L1 WIPI1 HSPA4 NAT8 APP ATG2A YES1 KIDINS220 MAN2C1 SPTBN2 DEGS2 OPTN TREM2 NIPBL LATS1 SLC2A4 PLK2 PRKACA NUDT19 SLC31A1 EZR NPPA SLC1A2 ENTPD4 PLXNA4 DTL PTEN PRL ATG2B SREBF1 TSC2 COL12A1 NOTCH3 BMPR1B BCL6 EPHA2 GRPEL2 ABCB6 RABEP1 WWOX MYH9 CYP4F3 GCH1 ACP3 EPN2 TMEM184B CDH2 TNFRSF1A INPP4B PRKAR1B RIMS2 ATP1A4 GLT8D1 PTPRN ANG SCN3A APOB DVL3 NOS2 CDKAL1 KCNJ11 OSBPL5 MYH4 PDE11A HNF1A GPC5 RAPGEF3 CEP126 CDKN1B WASHC5 APAF1 DNMT1 DBX1 JAK2 RYR1 OAS3 TBC1D24 PRKCG FGGY MAPK13 SMAD3 RET SCN2A
Column: Table_1.DOCX-0-Gene
Caption: top three results from the Exomiser analysis for each FTD case are presented in **Supplementary Table 1**  Click here for additional data file

Paper: PMC9300853
